Source: Rummagene, which extracts columns of genes from supplementary tables. Genes are given as human symbols even where the study used another organism, and not in the table's order.

Genes (38): PCDH7, C1QA, F13A1, TESPA1, TAB3, CCKBR, ZBP1, DDX60, CDC42EP1, MAGEB18, TRIM22, C1QB, CADM2, ABCG8, RPL10L, PTGIS, GK, TMEM47, CX3CR1, C1QC, ADGRL2, CMPK2, TMEM100, XAF1, WBP2NL, ADGRG2, CPNE4, LIN28B, DHRS2, RUNX1T1, MASP1, SHISA9, SLITRK5, MFAP2, SEMA7A, HAPLN1, PARVA, SLC17A9
Column: JCMM-30-e71409-s004.xlsx-Supplementary_Table_S1-Unnamed_1

Genes (38): DDX60, TAB3, WNT7A, SNAP25, ABCG8, MAGEB18, RPL10L, PTGIS, CX3CR1, WBP2NL, CDC42EP1, GDF15, SLC17A9, C1QB, MPDZ, SLITRK5, PRRG1, CADM2, CCDC178, TESPA1, SHISA9, RUNX1T1, SULF1, ADGRG2, TRIM22, PDE4C, ACSS3, IGF1, CMKLR1, TMEM47, HAPLN1, F13A1, ZBP1, PARVA, GK, CPNE4, C1QA, PTPRN
Column: JCMM-30-e71409-s004.xlsx-Supplementary_Table_S1-Unnamed_5

Genes (36): RAB27B, SELENOP, F13A1, CPNE4, ENG, HAPLN1, ENTPD3, PTGIS, TESPA1, RETN, COL4A1, C1QA, C1QB, SLC17A9, SEMA7A, GK, SHISA9, RUNX1T1, MPDZ, TRIM22, ABCG8, ZBP1, LIN28B, PIDD1, DDX60, SORCS1, XAF1, CADM2, TMEM47, SNAP25, ADGRG2, ALDH1A3, TAB3, CDH10, MFAP2, PARVA
Column: JCMM-30-e71409-s004.xlsx-Supplementary_Table_S2-Unnamed_1

Genes (38): DDX60, ABCG8, RAB27B, AMOT, ADGRL2, ADGRG2, LIN28B, SNAP25, F13A1, ZNF536, WBP2NL, TAB3, C1QA, RPL10L, PRRG1, TMEM47, MAGEB18, OLFM1, TRIQK, PKP3, C1QB, CCDC178, MFAP2, HAPLN1, PARVA, CPNE4, CDC42EP1, ADRA1A, SHISA9, TESPA1, CADM2, SELE, PCLO, ZNF630, SLC17A9, TRIM22, GK, FSIP2
Column: JCMM-30-e71409-s004.xlsx-Supplementary_Table_S2-Unnamed_5

Genes (38): ENTPD3, ENG, PARVA, ZBP1, PIDD1, GK, RBFOX1, SULF1, SLC17A9, CADM2, WNT7A, TESPA1, CDH10, C1QA, DHRS2, HPGD, DDX60, IFNA5, CPNE4, MPDZ, PTGIS, ACSS3, PRRG1, ADGRG2, CCKBR, GDF15, SNAP25, TAB3, TMEM47, LIN28B, ADGRL2, COL4A1, HAPLN1, CMKLR1, F13A1, XAF1, RUNX1T1, TRIM22
Column: JCMM-30-e71409-s004.xlsx-Supplementary_Table_S3-Unnamed_1

Genes (38): ALPL, RBFOX1, XAF1, HBQ1, C1QA, CMPK2, PIDD1, MFAP2, HAPLN1, F13A1, CMKLR1, TESPA1, CLDN10, ADGRL2, SECTM1, ZBP1, PARVA, SHISA9, DDX60, TSHZ3, GPX7, PAK5, KCNA1, PRKCB, ENTPD3, PCSK6, GK, SLC17A9, RSAD2, LIN28B, PRRG1, CADM2, TRIM22, CDH10, RUNX1T1, TRAM1L1, MAGEB18, RPL10L
Column: JCMM-30-e71409-s004.xlsx-Supplementary_Table_S3-Unnamed_5

Genes (62): SAMSN1, PLSCR1, CLEC7A, MASP1, DAB2IP, OAS1, PTK2B, CX3CR1, MSN, FUT7, C1QA, CCR1, CAMK1D, ZNF629, PAG1, UNC93B1, OASL, SLAMF8, ISG15, PIK3R6, FGF10, PARP3, VSIG4, ITGAM, MITF, TLR3, THEMIS2, EVI2B, USP18, ECSCR, TREX1, CD36, VAV3, ZBP1, TNFRSF11A, SERPINB9, C3AR1, CLNK, IFIH1, IL15, OAS3, LGALS9, CSF1R, HAVCR1, TOX, TIFAB, PTPRJ, RSAD2, PKP3, VSIR, GPER1, IFI35, SH2B2, CMKLR1, TLR4, IGF1, C5AR1, PRDX2, TIPE2, C1QC, TLR7, BST1
Column: JCMM-30-e71409-s005.xlsx-Supplementary_Table_S7-Unnamed_1

Genes (49): PLXNA4, HPSE, ESM1, RSPO3, ENG, DSP, VEGFB, FOXS1, TENM4, EDN1, ROM1, NTRK3, PECAM1, SGCD, AMOTL2, LRP2, FHOD3, FLT4, HPGD, FGF19, THY1, FKBP10, HAS2, FGF9, COL6A1, ALDH1A2, SGCG, PARVA, GATA4, PTPN14, TBC1D32, SVEP1, CCN1, LAMA4, DNAAF19, ANKRD1, COL4A1, SCG2, FHL2, DNAH11, ACAN, ANGPT1, RASIP1, MYOCD, PTCH1, NOG, EPHB2, SERPINE1, TMEM100
Column: JCMM-30-e71409-s001.xlsx-Supplementary_Table_S8-Unnamed_1

Paper: PMC13662832
